Source: Rummagene, which extracts columns of genes from supplementary tables. Genes are given as human symbols even where the study used another organism, and not in the table's order.

Genes (7): HPRT1 HMBS RPL4 TBP ACTB GAPDH YWHAZ
Column: fbioe-07-00064.nxml--Gene
Caption: and random variations; a list of the reference genes used can be found in **Table 2**  List of reference genesa18sGAPDHACTBRPL4TBPHPRT1HMBSYWHAZ

Paper: PMC6454860
